Source: Rummagene, which extracts columns of genes from supplementary tables. Genes are given as human symbols even where the study used another organism, and not in the table's order.

Genes (10): LY6H, KRAS, RFX8, FREM2, CLOCK, TECTA, MYEOV, PTPRF, TMEM163, ARHGDIG
Column: tcr-14-01-225.nxml-Table_3-Variables

Paper: PMC11833386
